Paper: PMC8371078
Gene lists read by software from the paper's tables and supplementary files (Rummagene). Names were converted to human gene symbols, whatever the organism studied; row order is not kept.

Column: 41598_2021_Article_95887.nxml--Nearest_gene
Caption: value 0.99 and 0.99 in all subjects and COPD patients, respectively (Supplementary Fig. S1). rs117084**2**  Top 20 SNPs of GWAS results in all subjects for emphysemaP valuePIBF1KLF12–KCNJ3CDH18AL354720.1LOC101927284FBLN2
Genes (5): KCNJ3, PIBF1, FBLN2, CDH18, KLF12

Column: 41598_2021_95887_MOESM2_ESM.xlsx-Table_S1-A-Unnamed_8; 41598_2021_95887_MOESM2_ESM.xlsx-Table_S1-A-Unnamed_9
Caption: Supplementary Tables
Genes (8): ERAL1, KCTD20, UBE2QL1, PXT1, LARGE1, TMEM38B, ETV7, FAM222B

Column: 41598_2021_95887_MOESM2_ESM.xlsx-Table_S1-B-Unnamed_9
Caption: Supplementary Tables
Genes (9): KCTD20, LARGE1, FAM222B, PXT1, ETV7, TMEM38B, ERAL1, UBE2QL1, SOX21
